Source: Rummagene, which extracts columns of genes from supplementary tables. Genes are given as human symbols even where the study used another organism, and not in the table's order.

Genes (11): METTL14, WTAP, IGF2BP3, NKAP, IGF2BP1, METTL3, YTHDF2, IGF2BP2, METTL16, ALKBH5, FTO
Column: JCLA-36-e24611.nxml--m6A_regulators
Caption: a vital role in PC by regulating various RNAs and downstream signal pathways (Table **1**)  Roles of m6A regulators in PCUpregulated m6A regulatorsMETTL3METTL14WTAPFTOYTHDF2IGF2BP1IGF2BP2IGF2BP3hnRNPCNKAPDownregulated m6A regulatorsMETTL16ALKBH5

Paper: PMC9459282
